Paper: PMC10746583
Gene lists read by software from the paper's tables and supplementary files (Rummagene). Names were converted to human gene symbols, whatever the organism studied; row order is not kept.

Column: 13346_2023_Article_1398.nxml--Unnamed_0
Caption: chamber (reservoir) solutions. The precise combination of materials used can be seen in Table **2**  Combinations and concentrations of SLN-preparatory materials used during synthesisFormulationF1F2F3F4F5F6F7F8
Genes (6): ATP5PF, F2, F3, F5, F7, F8
